Gene lists read by software from the paper's tables and supplementary files (Rummagene). Names were converted to human gene symbols, whatever the organism studied; row order is not kept.

Genes (24): ARHGEF1, BUD23, CCZ1, COQ6, COX5A, ERCC6, FBXO5, GON7, GSX1, HIRA, HTN3, ISCA2, KAT2A, MRPL20, MRPL4, MTM1, PLCG1, PUS3, RBPJ, RIMS1, RPL39, RPS6KA5, SMARCB1, YEATS4
Column: elife-38337-supp2.docx-0-Standard_Name_1
Caption: phenotypes. The strains in the first group were inviable when dried for six days (**Supplementary file 2A2**)  Synthetic Genetic Array Desiccation Screen – tps1∆.(A) Three different groups where identified from our SGA - tps1∆ screen. (1) gene deletions that were synthetic lethal with tps1∆: failed to grow completely. (2) gene deletions that lead to desiccation sensitivity with tps1∆, and (3) gene deletions that allowed tps1∆ to grow after 30 days of drying: suppressors. List of genes attached as 1–3. (B) Breakdown of desiccation sensitive tps1Δ double mutants into categories based on cellular function. Each desiccation sensitive double mutant was placed into a category based on their cellular function (GO)

Paper: PMC6054528
